Gene lists read by software from the paper's tables and supplementary files (Rummagene). Names were converted to human gene symbols, whatever the organism studied; row order is not kept.

Genes (8): CAV1, DAB2, DDIT3, FOXO3, GAPDH, GPC3, MBD4, PDCD4
Column: Table_2.docx-0-Gene
Caption: Click here for additional data file

Paper: PMC8386172
